Paper: PMC5784595
Gene lists read by software from the paper's tables and supplementary files (Rummagene). Names were converted to human gene symbols, whatever the organism studied; row order is not kept.

Column: 13567_2018_Article_504.nxml--Gene_symbol
Caption: distinct trends in the expression of genomic transcripts in the cells at 1 and 2**4**  Top 30 DEGs in EECs at 24 hpi compared with mock-infected cellsEGR1FOSTRIB1TAC1IL10BMP7VDUP1ISL1ZO3CSN3BHLHE40EP4bSGP-1MYF5TRYPTASE-1FSHBLOC443181ZFP36SAMSN1MID1IP1CD28TSHBARL4CRABL6UCP2MS4A2RC3H2CYP1A1IMMTPLAU
Genes (26): ARL4C, BHLHE40, BMP7, CD28, CSN3, CYP1A1, EGR1, FOS, FSHB, IL10, IMMT, ISL1, MID1IP1, MS4A2, MYF5, PLAU, RABL6, RC3H2, SAMSN1, TAC1, TJP3, TRIB1, TSHB, TXNIP, UCP2, ZFP36
